Paper: PMC6935192
Gene lists read by software from the paper's tables and supplementary files (Rummagene). Names were converted to human gene symbols, whatever the organism studied; row order is not kept.

Column: 12859_2019_3317_MOESM1_ESM.xlsx-TableS1-Unnamed_1
Caption: to attain a high level of accuracy, sensitivity and specificity. As shown in Table **1**  Additional file 1: Table S1. All the curated infectious diseases-associated human genes from DisGeNET. Table S2. All the mapped gene name to uniprot id using mapping table of DisGeNET. Table S3. Positive dataset for 10-fold cross-validation. Table S4. Positive blind dataset (not used in training or testing of 10-fold cross-validation techniques for developing the prediction model). Table S5. All the disease-associated human reviewed proteins in DisGeNET. Table S6. All the reviewed human proteins collected from UniProtKB dated 12/01/2018. Table S7. All the reviewed human proteins not associated with any diseases. Table S8. Negative dataset for 10-fold cross-validation. Table S9. Negative blind dataset (not used in training or testing of 10-fold cross-validation techniques for developing the prediction model). Table S10. Independent dataset (Befree text mining genes from DisGeNET associated with infectious diseases). Table S11. All human protein-protein interactions (PPIs) from Human Protein Reference Database (HPRD) (Release 9). Table S12. All unique human in HPRD (Release 9). Table S13. All the mapped human protein-protein interactions (PPIs) in uniprot id format. Table S14. All the mapped unique human proteins in uniprot. Table S15. 9 topological properties of protein-protein interaction networks using HPRD PPIs dataset. Table S16. Features wise performance measures on disease and non-disease associated proteins dataset using deep neural network classifier. Table S17. Mixed features based performance on disease and non-disease associated proteins dataset. Table S18. 10 selected features for normalized and filtered PAAC and Network properties. Table S19. 16 selected features for PAAC and Network properties. Table S20. Selected features wise performance measures using different classifier. Table S21. Prediction result on independent dataset. Table S22. Top 100 proteins (genes) are predicted by our proposed DNN based method. Table S23. Significantly enriched disease-ontology terms for top 100 proteins (genes) based on Genetic Association Database (GAD). Table S24. Significantly enriched gene-ontology biological process terms for top 100 proteins (genes)
Genes (723): GTF2I, LIG4, HLA-DRB1, RANBP1, LCK, XIAP, HSPD1, TLR9, MMP9, SRF, MPO, MALT1, RUNX2, CLEC5A, CXCL9, ARVCF, SIVA1, SCO2, FMO3, MIF, SLC35A1, GBP1, TPP2, DDB2, TRIM5, STAT1, RAB32, GRPEL1, PLSCR1, WAS, TNFSF12, CD4, MX1, RAN, MBTPS2, SLC35C1, ICAM1, IL12RB1, ARG1, DNAI1, TGDS, NOP10, FGA, CD19, MVK, TRAF3, TOR1B, IFNL4, CCR6, GATA1, ATF3, MNX1, MAGT1, ARHGAP4, ITGA6, PRKN, PTPN22, CR2, TBL2, CD40, PSMD6, HMGB1, SLC11A1, FCER2, KDM6A, EIF6, CFP, EMG1, FUCA1, STK4, PLAT, HIRA, PLCG2, RAPGEF3, MANBA, SLC37A4, SLC10A1, TLR5, ADAMTS13, CD28, BAZ1B, MYL2, XPC, ENPP1, FCGR2B, COL1A1, CRP, HACD1, SDHA, JAK3, IL15, MECP2, CCDC22, TNXB, ASAH1, RIN2, STX1A, CCR3, IL21R, BIRC2, FBLN5, SBDS, CCL8, SCNN1G, HLCS, CFHR3, C4B, BLM, FCN3, ALMS1, SLC4A1, CCL3, ALYREF, DHCR24, KIR3DL1, BIRC3, AK2, CCL2, EIF4EBP1, HDGF, CX3CL1, HYDIN, SPTLC2, IFITM3, LPL, OAS3, CEBPE, PRKCD, IFNGR1, NBN, SLC22A5, HELLS, NPC1, RAI1, COL13A1, SOX11, ITGB4, CCL24, ZMYND10, IRF7, NUP88, GJB3, WASHC5, FUT2, ERCC5, CXCL8, PLCE1, TIRAP, CCL19, GTF2IRD1, SMARCB1, IL2RB, RFC2, PLG, TLR1, RIGI, TNFRSF13B, IFI44L, U2AF1, MCL1, NHP2, ACP5, TBCE, CSF2, SMC3, TAP2, NCF2, IL18, IL1R2, HERC6, LRIG2, ROR2, RNF125, CLEC7A, WFS1, SLC22A8, SGSH, CD3E, FERMT1, SCARB1, TINF2, IFI27, CCR1, DNAH5, CD209, CYP2A6, HP, C1QC, DNAJC7, MMP1, C1QA, ECM1, ZCCHC2, RAP1B, CD40LG, CCL17, COL6A2, CFB, SP110, SFPQ, XAF1, IL2RA, LYZ, IFIH1, ZMPSTE24, CHD7, CXCL5, TLR2, RAB27A, LRBA, ZAP70, ANGPT1, CCL4, HLA-C, CCN2, SIRT1, IL12B, RFX5, NAGLU, GP1BB, TICAM1, HSPH1, ALG6, PSME3, PRDX1, ESS2, CFD, DGCR6, LIMK1, COL6A1, FLVCR1, LMNA, ABCB1, MS4A1, CFH, HERC5, ADNP, IFI35, SLC7A9, HPGD, CD81, GLB1, TLR4, CDH1, CTSC, SLC39A4, CXCR1, SAMD9, PARP1, PIK3CD, PRNP, EFEMP2, LAMTOR2, DAG1, ALPL, GJB6, TNF, HSPB1, CYLD, KRT1, CTSZ, ORC6, PIK3R1, BAX, LOXL2, AIRE, CDKN1B, SERPINA1, ALB, RPL10, DHCR7, HLA-B, GNS, IL17RA, FLII, PSMA6, PSMB10, TYK2, IL23R, CCL20, TBX1, ELANE, PAX6, C3, SLC22A3, NOS2, HSP90AA1, COL6A3, GJA1, MMACHC, NKX2-1, LYST, PSMB8, IL2, AOC3, BTD, YY1, DGCR2, IL4, TBK1, PDE12, HAX1, MBL2, CCNA1, ZBTB24, ERCC2, POLA1, ATL3, CARD9, CCL3L1, IFNL3, DKC1, SOD1, ACE, IL4R, NQO1, NDN, TNFSF10, AGA, GALNS, CXCL1, DNAAF11, PARP12, BATF3, IFNAR2, EP300, B2M, TMC6, TPM3, GJB2, POMC, TLR3, LBR, RFXANK, ERCC4, PRTN3, DNAAF2, PLEC, PSME1, PSAP, APOL6, NSUN2, TAF9, SLC3A1, HLA-DQB1, IFNG, SMARCE1, CD79B, GLUL, CFTR, MX2, RFXAP, PGM3, NECTIN1, CXCR2, C7, CLCA4, RAB11B, IGLL1, MYD88, CCR2, DSG1, SPP1, NME8, SCNN1A, IL7R, CCT5, CD3D, LEP, ICOS, C4A, LOX, SPAG1, DLL3, STAT3, CXCR3, EPO, MAZ, COG4, OAS2, SCN9A, LBP, NCR3, CD79A, CASP8, ASAP1, NIPBL, COL2A1, CISH, CP, SCNN1B, SPINK5, ADA, ADAM17, IL17F, SIN3A, LY6E, FGFR2, CRIPT, CASP1, ARID1A, COMT, MEFV, WRAP53, CCR9, PSMB4, CCDC40, BCL2, HMGCR, MCM4, ABCF1, SNX10, IL1A, IDUA, HMOX1, LAMA2, ARAP3, IL17RC, ARSB, EGFR, NTRK1, IKBKB, SAT1, MDM2, IL1RN, HSPA9, RAB3GAP2, CCT7, DNMT1, UBE2L3, ITK, ILF2, CREBBP, CXCR4, LDLR, RAG1, HSP90AB1, DEAF1, CTLA4, PLD2, SRSF9, IFI44, HOXA13, CLDN16, GUSB, OPRM1, WIPF1, PLCD1, TIMP3, CLCN7, CCL7, CLIC1, FADD, SDCCAG8, IL17A, RNASE3, ERAP1, ARHGDIB, IFNA2, IL10RB, CD36, IFIT5, RPGR, ATM, EIF2AK2, SCN8A, CCNO, IL6ST, CFI, TAP1, RSAD2, UROS, SLC22A4, NFKB2, PEX13, C5, IKBKG, HLA-DPA1, SF3A3, IFNGR2, SEC24C, INPPL1, CHRM3, KRT5, MAPK3, FCGR3A, IFIT3, MKRN3, SMARCAL1, TDRD7, PTPRC, RYR1, TNFRSF11A, ACTA1, IPO7, SRSF1, IFNA1, HGF, CD8A, TRIM22, PSME2, ISG15, PRKDC, CDKN1A, XPA, PEPD, GATA2, KLRC4, MYLK, ARHGDIA, CYBB, IFIT2, PSMD3, SERPING1, RTP4, BTK, CCR5, ABCC6, STIM1, PARN, HLA-DQA1, PSMC5, PSMA4, PROC, PPIB, ODC1, IL1R1, GYPC, PACRG, C8A, BAG3, CXCL12, ACKR1, GSN, BLNK, LTA, SNRPN, LSS, STAT4, DCTN4, PLOD1, FLOT1, FLNA, VSX1, COPS6, RAD21, CASP3, IL5RA, GTF3A, C1QB, ELP1, SDHD, DNAH11, SFTPC, SLC26A2, DGCR8, SLCO2A1, TNFSF11, SLC12A6, CD46, CYBA, IFI6, SNRPD3, IER3IP1, SH2D1A, NPHS1, PNP, KRT14, CCT3, GADD45A, KMT2D, RAP1A, DNAAF5, C6, BCL10, IL1B, CSF3, TRPS1, COL7A1, PSMD8, AP3B1, PF4, CR1, POLE, MAPK1, NCOR2, C1R, TFRC, C8B, NPAP1, PTPRZ1, MLXIPL, CXCL10, TF, MAN2B1, MMP2, F2, IRF8, LEPR, ERCC6, MAGEL2, SGCG, TEK, TCF3, IRF3, TPM2, HERC2, FAS, PVR, CYP3A4, MC3R, PSMC3, CCL11, ITGA7, RREB1, IRAK4, PSMA5, TRAF3IP2, APOE, TP63, IL12A, GAA, ISL1, DNASE1L3, EIF4A1, FGFR3, EIF3B, OAS1, MICB, SARM1, TNFRSF1A, SLC35A2, ITGB2, GBA1, PRPS1, ALOX12B, ABCA12, FLI1, LTF, TERT, CD3G, IFIT1, ELN, PRF1, SIGLEC1, TNFRSF18, VAMP7, CLIP2, INSR, IL2RG, IL10RA, PRPF8, NFKB1, POLH, ODAD2, FMR1, DNMT3B, LTBR, PSMD13, LYN, HLA-DPB1, PKP1, KIF1A, ERCC3, IL10, AGGF1, AHR, UNC93B1, CCDC88B, DDX60, OFD1, C9, SMARCA4, DDR2, TCIRG1, ADM, LAMP3, SMN1, IL13, CX3CR1, MC2R, APOA1, CDC42, PTCH1, TNFAIP6, OASL, HBB, CORO1A, PSME4, NCF4, RNF113A, IRGM, NAA10, GYPA, NUTF2, SMC1A, TNFRSF1B, CIITA, SMPD1, IL6, SIGMAR1, RASSF1, RTEL1, RETREG1, TAPBP, RAG2, IFNB1, ITGB6, COL11A2, KPNB1, UBE2L6, UNG, NFKBIA, TREX1, DRC4, NOS3, UMPS, KCNJ6, TGFB1, UFD1, TGM1, RANBP2, HFE

Column: 12859_2019_3317_MOESM1_ESM.xlsx-TableS2-Table_S2_All_the_mapped_gene_name_to_uniprot_id_using_mapping_table_of_DisGeNET
Genes (722): NOS2, DSG1, CCL17, CXCR3, PSMB4, HMGB1, DHCR24, DHCR7, ERCC4, GLB1, U2AF1, TIMP3, RAP1B, TERT, CCNO, GTF3A, PSMB8, BTK, TINF2, PSMC5, EIF4EBP1, MMP2, FADD, NBN, GATA2, PEX13, IKBKB, CTSZ, TEK, ARG1, CD3G, DAG1, MCM4, IL2, ABCB1, HGF, XPC, SF3A3, PF4, DKC1, HAX1, MDM2, MALT1, CD81, MCL1, IL2RB, ALMS1, SIVA1, INSR, IRF3, LSS, IDUA, NUP88, COL13A1, NUTF2, MANBA, RAG1, RPL10, STK4, ISL1, CREBBP, CLIC1, IFITM3, CARD9, GYPC, CYLD, TGDS, CASP8, CCN2, PLD2, TLR5, TP63, C1QB, F2, CLDN16, GSN, ADM, SFTPC, MMP9, ALPL, TREX1, SMPD1, PTPN22, CCDC88B, RYR1, CCDC22, SAMD9, C9, KIF1A, TAPBP, TLR4, RANBP1, MX1, LMNA, IRGM, DNAH5, BTD, EPO, WASHC5, LBP, PRPS1, LDLR, PSAP, INPPL1, KRT14, IRF7, EMG1, RTEL1, SLC35C1, ORC6, EIF6, POLE, FCGR2B, IFNAR2, TRIM5, PLG, TPM2, CFB, CDC42, IL4R, SLC11A1, CXCL12, MAGEL2, SLCO2A1, CCT7, MAPK3, STAT1, HERC2, GADD45A, GLUL, EP300, IL4, COL1A1, HLA-DQA1, OFD1, DDR2, DCTN4, RFXANK, RASSF1, OAS3, NFKB1, SMARCA4, ANGPT1, ERCC6, RFC2, MYL2, CCL20, IL2RG, PROC, ZCCHC2, BCL10, ECM1, IFIT3, IL2RA, LYST, GP1BB, COL7A1, AOC3, TAF9, CD46, BAX, PSMD8, BIRC2, LAMTOR2, NOP10, ACKR1, SLC26A2, IL17RC, ADAMTS13, NFKBIA, LTF, SIRT1, TNF, ACE, OAS1, IL23R, RREB1, PACRG, STAT4, SERPING1, PSMD3, BLNK, SLC39A4, RSAD2, LAMP3, ABCF1, TRIM22, PLCE1, SPP1, RAI1, TCIRG1, PVR, AIRE, MMACHC, PLAT, SMARCAL1, MC2R, ITGB2, NPC1, ARHGDIB, CCT5, CCL19, NKX2-1, OPRM1, NCF2, CCT3, HLA-C, HFE, CYP3A4, UNG, SMARCB1, LPL, FGFR2, TOR1B, SOX11, IL21R, SFPQ, SH2D1A, GNS, ATM, IPO7, XIAP, MIF, PLSCR1, NCR3, DNAAF5, PRF1, TYK2, FLVCR1, ARVCF, IFNL3, HLA-DRB1, CCL2, CXCL10, ACTA1, COMT, SLC10A1, TNXB, WIPF1, CCR1, CCR9, RTP4, PSMD6, AK2, C8A, KDM6A, IL5RA, TIRAP, UBE2L6, LTBR, IL10RB, DDX60, C1QC, FMR1, ITGA7, SGCG, RPGR, MX2, PARN, ICAM1, DGCR8, CLCN7, CCR3, ABCC6, HMOX1, ERCC2, HERC6, RAD21, IL1A, WRAP53, DNAAF2, HLCS, RAB27A, ZMYND10, BAG3, TBCE, ARHGDIA, HELLS, DNAJC7, SP110, TNFRSF1B, ITGB6, CFP, ZMPSTE24, CD8A, SPTLC2, HSP90AA1, SLC37A4, CFTR, CD79A, POLA1, HLA-DPB1, PRTN3, CCL24, BCL2, CXCR1, HP, CSF2, RAB32, RNF125, IL1R2, TICAM1, TNFSF10, CTLA4, IFNA1, ARSB, CXCR4, CLIP2, IFI6, IL1RN, CCR6, SLC12A6, IL17A, FMO3, IKBKG, MPO, NDN, YY1, CR2, NECTIN1, LOX, CCR5, IL12RB1, PAX6, CLEC5A, IL6, CLCA4, COPS6, HSPA9, POMC, AP3B1, CORO1A, SLC3A1, PEPD, DNASE1L3, C1R, RETREG1, LYZ, B2M, BIRC3, LEPR, UMPS, GJB6, FLNA, IL10RA, SPINK5, JAK3, RAG2, CTSC, PPIB, C5, LIMK1, CD36, IL12B, CDH1, C3, UFD1, HLA-DPA1, CD19, CXCL9, CRIPT, IFNGR1, PSME2, CCNA1, IFNG, IFIT5, PLCG2, SARM1, RIN2, ROR2, MC3R, CHRM3, PARP1, SDHA, MBTPS2, IFI35, EIF3B, APOA1, ZBTB24, IL1B, AGGF1, NCF4, STIM1, EGFR, UNC93B1, OAS2, PSMA4, SLC4A1, IFNB1, PRPF8, COG4, CASP3, DNMT1, KCNJ6, PTPRZ1, EFEMP2, LRBA, GBA1, PSMA5, MAN2B1, MAGT1, RFXAP, HLA-B, PDE12, HYDIN, PIK3CD, ELANE, STX1A, FAS, SDCCAG8, CCL3L1, PNP, TGFB1, SRF, ADA, MLXIPL, SLC35A1, CR1, C7, TBL2, ADNP, TF, BLM, SIN3A, RANBP2, IFIT1, GRPEL1, ARID1A, GJB3, TNFAIP6, TBK1, SPAG1, LCK, ABCA12, ITGB4, ELN, PRKDC, SCN9A, CDKN1B, SNRPD3, RAP1A, NPHS1, ODAD2, TFRC, COL6A3, ALG6, HBB, ASAP1, DNAH11, ILF2, PTPRC, IL12A, CFH, TLR3, SLC22A3, CCDC40, PTCH1, COL6A1, PIK3R1, KPNB1, LTA, CD3D, CCL11, NSUN2, CRP, PRKCD, SOD1, PRDX1, SRSF1, SIGLEC1, LYN, IRAK4, IFIT2, XPA, ATF3, TDRD7, NPAP1, CP, ALB, MECP2, IFI44, CX3CR1, CD40LG, GATA1, TLR2, CSF3, SLC22A8, FLOT1, PLEC, CISH, SLC35A2, CD40, RAB3GAP2, MNX1, SLC22A4, MVK, SCNN1A, LIG4, FERMT1, HLA-DQB1, CYBA, GJA1, GYPA, MICB, IGLL1, TNFSF11, PSME4, RNASE3, RNF113A, ELP1, DGCR6, APOE, STAT3, SMN1, MEFV, IL17F, SCNN1B, ITK, HSPH1, NAGLU, IL15, FGFR3, XAF1, LAMA2, SCNN1G, FCER2, SGSH, IFIH1, CEBPE, NHP2, LOXL2, APOL6, HPGD, CD209, KIR3DL1, TNFRSF1A, HERC5, TAP1, IFNL4, SLC22A5, PKP1, PARP12, CDKN1A, HSP90AB1, IL6ST, BATF3, TCF3, DGCR2, COL2A1, BAZ1B, FLII, SIGMAR1, DNMT3B, CX3CL1, MAPK1, EIF2AK2, UBE2L3, GTF2I, AHR, KRT1, CHD7, C8B, RAB11B, SMC1A, LBR, MMP1, HIRA, TAP2, TNFRSF18, HOXA13, SCARB1, GBP1, SNRPN, IFI44L, ERCC5, POLH, EIF4A1, ERAP1, WAS, RAPGEF3, CXCL1, PRKN, ENPP1, IL17RA, CCL4, VSX1, GAA, LY6E, SNX10, ICOS, C6, RAN, ATL3, PSMA6, TMC6, ALOX12B, SDHD, TNFSF12, HSPB1, DNAI1, CASP1, ERCC3, NIPBL, DNAAF11, CCR2, ODC1, TPM3, NAA10, FLI1, CXCL5, IER3IP1, SRSF9, IFNA2, CFHR3, CCL3, TLR1, IFNGR2, DEAF1, NOS3, FUCA1, SMARCE1, TLR9, COL11A2, NTRK1, TGM1, CXCR2, ISG15, SEC24C, GALNS, FBLN5, HMGCR, CXCL8, TBX1, GUSB, IL1R1, CCL7, TRAF3, LRIG2, GJB2, ITGA6, NFKB2, ESS2, KRT5, PSMD13, ARHGAP4, KLRC4, ZAP70, IL7R, ALYREF, PSME3, IL10, VAMP7, SCN8A, CD4, C1QA, ACP5, CD79B, DRC4, NQO1, DDB2, CD28, MYLK, ASAH1, PRNP, IFI27, COL6A2, MYD88, TRAF3IP2, SCO2, TNFRSF13B, PLOD1, HSPD1, OASL, SLC7A9, TPP2, MKRN3, PGM3, CFI, MS4A1, PLCD1, PSMB10, IL13, IRF8, CD3E, CLEC7A, MAZ, ARAP3, CYBB, TRPS1, RIGI, NCOR2, UROS, SAT1, GTF2IRD1, FCN3, NME8, DLL3, HACD1, FUT2, ADAM17, SMC3, PSMC3, CFD, FGA, CIITA, RUNX2, TNFRSF11A, HDGF, MBL2, AGA, RFX5, SERPINA1, SBDS, WFS1, KMT2D, LEP, PSME1, IL18, CCL8, FCGR3A, CYP2A6, C4A

Column: 12859_2019_3317_MOESM1_ESM.xlsx-TableS22-Unnamed_1
Genes (99): ERBB2, HDAC3, SP1, PTK2B, VAV1, PTPN11, RAC1, COL12A1, MDFI, PAK1, TBP, TRAF2, RXRA, KAT5, BRCA1, SMAD3, GSK3B, PTPN6, RAF1, LRP2, AGAP1, JUN, BMPR1B, SETDB1, JAK2, NCK1, SKIL, SMAD4, SRC, NEB, MYC, AR, LRRC4, CSNK2A2, CBL, SHC1, ESR1, SMAD1, CHUK, PRKCB, IRS1, HCK, YWHAE, THBS1, CNTN4, YWHAQ, TRAF6, CDK1, IGF1R, SVEP1, MUC16, DLG1, PPP1CA, SMURF2, TTN, SMAD2, FYN, PYGL, PLCG1, PDGFRB, CHD3, CRK, PTK2, JAK1, NCOA1, OBSCN, DMBT1, LPA, YWHAB, USP7, YWHAZ, PLOD2, RB1, MUC19, ZNF33A, HDAC1, ABL1, HDAC2, KIT, LRP1B, SYK, SMURF1, GRB2, MAPK14, PRKCZ, USH2A, ITGB1, KAT2B, RELA, ACVR1, NR3C1, MAPK8, RELN, RASA1, TGFBR1, ITGB3, TRPM1, AKT1, PXN
